Source: Rummagene, which extracts columns of genes from supplementary tables. Genes are given as human symbols even where the study used another organism, and not in the table's order.

Genes (5): MDK, PTPRZ1, NOTCH2, ALK, PTN
Column: JRE-58-109.nxml--Protein
Caption: detect the PTN and MDK ligands and the core family of receptors identified as PTPRZ**1**  Immunostaining localization and intensity at the three time‐points during sheep tooth socket healing (n = 3)ControlPTNOsteoblastsOsteocytesConnective tissueMDKPTPRZ1NOTCH2ALK

Paper: PMC10099163
